Paper: PMC3169567
Gene lists read by software from the paper's tables and supplementary files (Rummagene). Names were converted to human gene symbols, whatever the organism studied; row order is not kept.

Column: pone.0024106.s008.xlsx-Table_S5-Unnamed_2
Caption: of genome-wide significance in the most recent meta-analysis of GWAS in CD [76], and **Table S5**  Top ranked P/PI genes in UC mapping to loci identified in the GWAS meta-analysis. Top ranked P/PI genes in UC mapping to loci with genome-wide significance (p<5*10−8) identified in the GWAS meta-analysis by Anderson et al. (Nature Genetics, Feb 2011).(XLSX)  Click here for additional data file
Genes (18): MST1 PZP C1R QPCTL C1S PSMB8 DAG1 USP15 A2ML1 USP19 USP3 PSMB9 A2M APEH USP4 USP5 VWF USP39

Column: pone.0024106.s007.xlsx-Table_S4-Unnamed_2
Caption: were again robust for CD, but showed some changes for UC at higher ranks. **Table S4**  Top ranked P/PI genes in CD mapping to loci identified in the GWAS meta-analysis. Top ranked P/PI genes in CD mapping to loci with genome-wide significance (p<5*10−8) identified in the GWAS meta-analysis by Franke et al. (Nature Genetics, Dec 2010).(XLSX)  Click here for additional data file
Genes (20): PRSS36 PRSS53 USP40 MMP15 PRSS54 MMP2 CES1 PRSS8 CYLD HPR HP ELANE USP4 MST1 APEH DAG1 NDRG4 CES5A CFD LONP2

Column: pone.0024106.s005.xls-Sheet1-gene_name
Caption: P/PI genes in MEROPS had information on exact genomic locations available and were included (**Table S2**)  Proteases and protease inhibitors with exact genomic location extracted from the Merops database (release 8.2). (XLS)  Click here for additional data file
Genes (732): USP40 USP25 IMMP2L WFIKKN2 ABHD12B ELANE UCHL5 RHBDF2 SENP3 CASP1 USP30 PRSS41 PAN2 SPOCK2 ADAM9 SLCO5A1 CTSL LXN TIMP3 USP47 USP7 LILRA5 SPINK5 ADAM21 LNPEP SERPINA3 USP36 RHBDL1 SERPINI1 AHSG UCHL3 PGA5 SCRN3 CST9L C5 GGT1 DPYSL4 MMP13 LILRA2 LGMN USP6 SERPINB7 REN ANOS1 GFPT1 PREPL ABHD17A TMPRSS11E PSMA6 REG4 TPP1 UQCRC1 PSMB1 ADGRG4 CST2 USP45 USP34 SERPINI2 ABHD16B VCAN VWF THOP1 MMP12 SENP2 ANPEP LILRA1 PSMA7 ADAMDEC1 USP42 DPYSL5 IGFBP3 LOC102724197 PM20D2 MMP8 CES3 SERPINF2 PHEX KLK1 SERPINB13 SMOC1 PRG2 IHH OTUD7A CPM CTSK CST9 ADAMTS18 GFPT2 YME1L1 HTRA1 CAPN10 KLK7 WFDC10A CAPN1 CMA1 NDRG1 MMP14 PSMA8 AFG3L2 TINAGL1 NCLN SERPINA12 USP16 NLGN2 PCSK6 USP38 GGT7 PCSK9 MUC6 SLCO3A1 CST4 SERPINE2 CTRL CTSB TMPRSS4 COL6A3 ABHD11 KLK3 PSMB10 PSMB8 DPYS HTRA2 TMPRSS2 SPARC NAPSA SERPINB2 CTSC EIF3F MEST EPHX2 ADAM29 USP24 GGTLC1 USP11 KEL PIGK LILRB2 F10 USP28 SCG5 CAPN9 LMLN CASP6 KLK2 ABHD4 ADAM19 COL7A1 PRSS16 HTRA4 TINAG PSMB4 SERPINA2 RNPEP C1S OTUD7B KLK8 PRSS33 ADAMTS19 USP53 F9 TLL1 PGPEP1 PI3 BACE2 MMP20 WFDC8 CTSF SLCO2A1 TMPRSS9 TMPRSS7 WFDC12 MASP2 PZP GMPS ADAM22 WFIKKN1 PSEN2 CPO KLK12 USP39 CRMP1 CAPN15 DPP3 MMP28 MELTF BRCC3 C1R ADAM15 TMPRSS11B USP19 NUP98 PSMB7 PGA4 KIR3DL2 MMP25 DPP6 FOLH1 GZMA GGH HRG HABP2 PRSS12 CST7 TLL2 MMP10 USP27X CAPN3 SLCO4A1 SERPINB5 STAMBP FSTL4 USP21 CST6 MBTPS1 BLMH RNPEPL1 ACHE BACE1 LILRA6 AGBL3 SERPINH1 SERPINA7 TPSG1 CAPN13 SPOCK3 KLK13 ABHD8 CTRC QPCTL PSMB3 LAIR1 TIMP4 ADAM18 F2 USP4 MBTPS2 QPCT CPZ CAST CTSH RHBDF1 CST1 LTA4H ADAMTS3 ACR ECE1 ESPL1 BCAN CASP4 MMP23B USP43 CELSR2 PCSK4 USP29 LONP1 GZMH PRSS3 CASP2 BIRC2 PAPPA PCSK1N APLP2 SPINT3 SERPINA10 ADAMTS12 KLK15 IGSF1 SPINK7 CPB1 NLGN4Y ATG4B PROZ COPS5 PRSS8 MASP1 SERPINB6 MUC5AC TFR2 FETUB PCSK7 RECK ESD ADAM7 ADAM20 ACE2 ATG4C USP5 PLAT CAPN8 LILRA3 SERPINC1 LILRB3 SPINT1 LPA NDRG3 EIF3H AMBP FURIN CASP5 IGFBP1 TMPRSS12 SPINK1 SPINK9 SERPINA5 CTSV BMP1 NAALAD2 CPA2 OTUB2 FSTL1 TMPRSS15 MMP21 PEPD USP49 DPEP2 ADAMTS4 RCE1 SENP6 PIDD1 USP15 ABHD6 LILRB5 ADGRE3 MRC1 SERPINA1 USP32 OSCAR USP31 TAF2 SERPINA6 GGT5 MMP2 MMP7 NID1 ADAMTS14 ADAMTS20 PCSK1 FCGBP CES1 CNDP1 CAD GZMK CES2 KNG1 ADAM17 AGBL2 TYSND1 C3 APP PRSS22 SLPI USP1 USP22 AGRN CTSW PRSS36 SLCO2B1 PGA3 CES5A LILRB4 CTSE FAP DPYSL2 ABHD16A CD74 SERPINB4 CTRB1 PRSS1 SLCO1C1 TFRC SPOCK1 LACTB CSTB ADAM10 BAP1 MMP26 ABHD17B WFDC6 CASP7 TMEFF2 ADAMTS2 ECEL1 CPA4 SUPT16H TIMP2 CST11 TMPRSS13 GGTLC2 MMP16 F11 PLAU AFMID USP10 MUC1 ADAMTS1 CASP14 USP44 IGFBP2 ASNS ADAMTS13 CTSZ USP54 HPN RBP3 AGA ACY1 AGTPBP1 AZU1 EPCAM ATG4A ABHD13 KLK9 ECE2 CPXM1 PGC KIR2DL3 USP33 ERMP1 SERPINE1 MEP1A ADAM33 PPAT ABHD10 MEP1B USP48 MST1 A2ML1 ST14 BIRC3 USP13 SPINK2 MMP9 TRHDE CTSD F12 ATXN3 OSGEP DPP8 CNDP2 PRSS35 ADAMTS17 ADAM23 USP35 PMPCB TF AGT TFPI2 TMPRSS11F CPA1 LY75 ADAMTS8 CAPN14 SPINK4 PRSS23 GZMM USP50 CYLD CRIM1 PRSS2 PARL IGFBP6 LILRA4 USP2 TNFAIP3 TMPRSS3 NPEPPS ADAM11 CPN1 PSMB9 PSEN1 CPA3 SCRN1 CAPN7 ADAM2 MRPL38 CPXM2 CPE WFDC9 SERPING1 WFDC2 WFDC1 NCEH1 TMEFF1 HTRA3 BIRC6 SERPINB12 FST TPSD1 SMOC2 MGLL DPEP1 PITRM1 USP8 CTSG MME ADAMTS16 HGF ENPEP ABHD14A CASP9 USP18 DPP4 WFDC5 CAPN11 C2 CST3 LAP3 UCHL1 PRTN3 CST8 CPD NPEPL1 ASTL PSMD14 TMPRSS5 AGBL4 PSMA3 CFB DPP10 OSGEPL1 NID2 NLGN4X XPNPEP2 DAG1 TFPI WFDC3 PLG ADAM12 CFLAR PSMB5 PCSK2 PFAS MMP15 TG XPNPEP1 ADAMTS10 SERPINF1 ADAM32 USP20 DPP7 RHBDD2 EPHX1 SERPINB10 CPVL EPPIN ADAMTS15 CLPP TMPRSS11A ASRGL1 METAP1 HPR TPP2 PSMA2 ADAM30 SENP7 NAALADL1 NDRG4 PRG3 PRSS53 PREP MYSM1 TMPRSS6 SPINK6 ACE SLCO6A1 DNPEP ADAMTS9 CASP10 AADAC BIRC7 TECTA NAALADL2 SERPINB1 KLK5 USP3 HP PRSS27 USP9Y KLK10 CEL ADAMTS5 CPA6 NLGN3 PCSK5 NLGN1 SHH WFDC13 ADAM8 ADGRE1 CPA5 SENP5 IDE NLN GP6 ZMPSTE24 ABHD12 BIRC5 APEH CAPN12 CASP3 ADGRE2 MMP3 A1BG OTUD5 OMA1 SENP1 MMP1 CTSA OTUB1 MUC5B SERPINB3 LILRB1 COPS6 GZMB PSMD7 OVCH1 SERPIND1 CPB2 PSMA1 PSMB6 MMP27 BCHE ABHD5 CST5 PROC CD109 IGFBP4 MALT1 SEC11C FSTL3 OVCH2 SERPINA4 ATG4D KLK4 IGFBP5 UFSP2 PAPPA2 CSTA BPHL PSMA5 GATD1 RHBDL2 F7 PRCP SENP8 DPP9 ADAM28 KLK6 NAIP SERPINB11 USP26 USP46 DPYSL3 TIMP1 CELA3B PA2G4 TPSB2 CTSS WFDC10B MMP24 TACSTD2 MMP19 SCPEP1 FSTL5 ZRANB1 AOPEP DPEP3 SERPINB9 HGFAC PAPLN WFDC11 MRC2 MUC2 EPHX3 ATP23 CELA3A SPINT2 CTSO KLKB1 AEBP1 RARRES1 LIPE MMP11 TPSAB1 DHH GDA LTF ADAMTS6 CFD VSTM1 PMPCA CSTL1 KLK11 C1RL USP14 SCRN2 CAPN2 C4A UQCRC2 SERPINB8 USP37 PSMA4 CELA1 CORIN EPHX4 SPG7 PSMB2 CAPN5 XIAP USP9X KLK14 HM13 A2M CAPN6 METAP2 SEC11A PRSS21 SPARCL1 PARK7 TMPRSS11D NRDC TASP1 MIPEP USP51 CASP8 ADGB FCAR REG3A MMP17 CPAMD8 USP12 METAP1D
